Paper: PMC10161238
Gene lists read by software from the paper's tables and supplementary files (Rummagene). Names were converted to human gene symbols, whatever the organism studied; row order is not kept.

Column: v1.xml-Table_1-Cilia_component
Genes (35): ANKS6, CCDC39, CCDC40, CFAP53, DCHS1, DNAAF1, DNAAF11, DNAAF19, DNAAF2, DNAAF3, DNAAF4, DNAAF5, DNAAF6, DNAH11, DNAH5, DNAH6, DNAL1, EVC2, GALNT11, LZTFL1, MKS1, NEK2, NEK8, NME8, NPHP3, NPHP4, NUP188, ODAD1, ODAD2, ODAD3, ODAD4, PKD1L1, RNF20, SPAG1, ZMYND10
